Paper: PMC10294343
Source: Rummagene, which extracts columns of genes from supplementary tables. Genes are given as human symbols even where the study used another organism, and not in the table's order.

Column: 12872_2023_3311_MOESM3_ESM.xlsx-TableS1_DifferentialExpressedGe-Unnamed_1
Caption: (Fig. 2D) in the AS group compared with the control group (Table 2, Table **S1**)  Supplementary Material 3
Genes (1874): AASS ABAT ABCA1 ABCA13 ABCA5 ABCB1 ABCB4 ABCD2 ABCG2 ABCG4 ABLIM1 ABLIM2 ABRA ABTB3 ACACB ACADL ACAN ACE ACKR2 ACKR5 ACP3 ACSBG1 ACSM1 ACSM3 ACSM5 ACTA2 ACTC1 ACTG2 ACVR1C ADAM12 ADAM19 ADAM23 ADAM28 ADAM33 ADAM8 ADAMDEC1 ADAMTS12 ADAMTS14 ADAMTS15 ADAMTS16 ADAMTS18 ADAMTS8 ADAMTS9 ADARB2 ADCY4 ADCY5 ADCYAP1 ADCYAP1R1 ADD2 ADGRD1 ADGRD2 ADGRE1 ADGRE2 ADGRE3 ADGRG2 ADGRG5 ADGRG6 ADGRL3 ADGRL4 ADH1A ADH1B ADH1C ADH4 ADHFE1 ADIG ADIPOQ ADM2 ADORA2A ADORA3 ADRA2A ADTRP AEBP1 AEN AFAP1 AFAP1L1 AFDN AFF2 AGAP2 AGRN AGT AGTR1 AGXT2 AHRR AIM2 AJM1 AK7 AKAP19 AKAP5 AKAP6 AKR1B1 AKR1C1 AKR1C2 ALAS2 ALCAM ALDH1A1 ALDH1B1 ALDH1L1 ALDH1L2 ALDH2 ALDH3A1 ALDH3A2 ALDH6A1 ALKAL2 ALOX15B AMER2 AMPD1 AMPD3 AMY1B AMY2B AMZ1 ANGPT2 ANGPT4 ANGPTL1 ANGPTL5 ANGPTL7 ANGPTL8 ANK1 ANKRD20A1 ANKRD22 ANKRD34C ANKRD36 ANKRD36B ANKRD36C ANO1 ANO4 ANO9 ANOS1 ANTXR1 ANXA3 AOAH AOX1 APBA2 APCDD1 APCDD1L APELA APLN APLNR APLP1 APOA1 APOBEC2 APOBEC3A AQP2 AQP4 AQP7 AQP9 AR ARHGAP22 ARHGAP42 ARHGEF17 ARHGEF37 ARL4C ARMC3 ARSI ART1 ASB2 ASB4 ASPG ASPHD1 ASPN ASPNAT ASTN1 ASXL3 ATF3 ATOH8 ATP13A5 ATP1A2 ATP1A4 ATP1B1 ATP6V0D2 AZGP1 B3GALT1 B3GALT2 BACH1 BACH2 BAIAP2 BAIAP2L1 BAMBI BANK1 BATF3 BBC3 BCAR3 BCL11A BCL11B BCL6 BCO2 BDH1 BEND6 BEND7 BEX1 BEX2 BEX5 BGLAP BHLHE40 BLACAT1 BMAL1 BMAL2 BMP3 BMP7 BMP8A BMX BPI BPIFB4 BRINP3 BRSK2 BTBD3 BTG2 BTLA BTN3A1 C11orf52 C12orf75 C16orf54 C19orf18 C19orf33 C1QTNF5 C1QTNF6 C1QTNF7 C1orf115 C1orf94 C2orf72 C3orf80 C4A C4B C5orf46 C6 C6orf132 C6orf163 C7 C9orf153 CA1 CA12 CA14 CA3 CAB39L CABYR CACNA1C CACNA1E CACNA1H CACNA2D3 CACNB2 CACNG6 CADM1 CADM2 CALCR CALD1 CAMK1G CAMP CARD16 CASP1 CASP5 CASQ2 CASTOR1 CBARP CBLN1 CBLN4 CBS CBX8 CCDC102B CCDC138 CCDC160 CCDC181 CCDC190 CCDC3 CCDC39 CCDC69 CCDC80 CCDC81 CCIN CCKAR CCL11 CCL13 CCL19 CCL21 CCL3 CCL3L1 CCL4 CCL4L2 CCL5 CCL7 CCL8 CCN1 CCN3 CCN4 CCN5 CCND1 CCR2 CCR4 CCR5 CCR6 CCR7 CCR9 CD101 CD14 CD163 CD163L1 CD177 CD19 CD2 CD209 CD226 CD24 CD244 CD247 CD248 CD27 CD276 CD28 CD300A CD300E CD300H CD300LB CD34 CD38 CD3D CD3E CD3G CD40LG CD48 CD5 CD52 CD5L CD6 CD69 CD7 CD72 CD74 CD79A CD79B CD80 CD83 CD8A CD8B CD93 CD96 CDC42EP3 CDC50B CDCP1 CDH19 CDH20 CDH22 CDH23 CDH6 CDHR3 CDK6 CDKL2 CDKN2A CDKN2B CDNF CDO1 CEACAM1 CEACAM21 CECR2 CEMIP CERCAM CETP CFAP210 CFAP57 CFP CGAS CGB7 CGREF1 CH25H CHAC1 CHAD CHADL CHDH CHIA CHKA CHODL CHRDL2 CHRNG CHST1 CHST7 CHST9 CHSY3 CIBAR2 CIDEC CIITA CILP2 CIMAP1B CKB CKMT1A CKMT1B CLC CLDN10 CLDN11 CLDN14 CLEC11A CLEC18A CLEC18B CLEC3B CLEC4G CLEC4M CLEC5A CLGN CLHC1 CLIC5 CLSTN2 CLVS2 CMA1 CMKLR2 CNGA3 CNKSR2 CNN1 CNN2 CNNM1 CNTFR CNTN1 CNTNAP3B COBL COCH COL10A1 COL11A1 COL12A1 COL13A1 COL14A1 COL15A1 COL17A1 COL18A1 COL1A1 COL1A2 COL22A1 COL27A1 COL2A1 COL3A1 COL4A1 COL4A2 COL4A3 COL5A1 COL5A2 COL6A5 COL6A6 COL7A1 COL8A1 COL9A1 COL9A3 COLEC10 CORO6 COXFA4L2 COXFA4L3 CPAMD8 CPE CPM CPN2 CPNE5 CPXM1 CPXM2 CPZ CR1 CR2 CRABP1 CRABP2 CRACD CREB3L1 CREG2 CRHBP CRTAM CSDC2 CSPG4 CST2 CST6 CST7 CTH CTHRC1 CTSC CTSE CTSG CTSV CTSW CTTNBP2 CTXND1 CX3CR1 CXCL1 CXCL10 CXCL11 CXCL12 CXCL13 CXCL14 CXCL16 CXCL5 CXCL6 CXCL8 CXCL9 CXCR1 CXCR2 CXCR3 CXCR6 CXXC4 CYFIP2 CYP19A1 CYP1A1 CYP26A1 CYP26C1 CYP4B1 CYP4F11 CYP4F12 CYP8B1 CYTH4 DACT1 DCBLD1 DCC DCXR DDAH1 DDIT4L DEFB132 DEPP1 DERL3 DGAT2 DGCR6 DGKG DGKI DHCR24 DHRS13 DIO2 DIPK2B DIRAS1 DLG2 DLL4 DLX3 DLX5 DLX6 DMBT1 DNAJC22 DNAJC5G DNER DOCK10 DOK5 DPEP1 DPP4 DPP6 DRD1 DSP DUSP14 DUSP2 DYNLT5 EBF2 EBLN2 ECHDC2 ECHDC3 ECT2L EDA2R EDNRA EDNRB EFCAB5 EFEMP1 EFHD1 EFNB3 EGF EGLN3 EGR1 EGR2 EGR3 EHD3 EHF ELAVL4 ELL2 ELMOD1 EMCN EMILIN3 ENC1 ENHO ENPEP ENPP2 ENPP4 ENTPD2 EOMES EPB41L4B EPHA1 EPHA7 EPHB1 EPHB6 EPHX3 EPHX4 EPPK1 EPS8L1 EPSTI1 ERBB3 ERCC6 ERICH2 ERICH3 ERP27 ERVMER34-1 ESM1 ESRRG ETV7 EVA1A EVA1C EXOC3L1 EXTL1 EYA1 EYA4 F3 F5 FABP4 FAH FAM107A FAM110C FAM135B FAM161A FAM163A FAM167A FAM167B FAM169A FAM180A FAM20A FAM221A FAM229A FAM240A FAM90A1 FAP FASLG FASN FAT1 FAT3 FATE1 FAXDC2 FBLIM1 FBP2 FBXL22 FBXO2 FCER1A FCGBP FCGR1A FCGR2A FCGR3A FCGR3B FCMR FCN1 FCN3 FCRL1 FCRL2 FCRL3 FCRL5 FGF1 FGF22 FGF7 FGFBP2 FHAD1 FHL2 FHL3 FHL5 FHOD3 FIBCD1 FILIP1L FJX1 FKBP5 FLNC FLT4 FMN2 FMO3 FN1 FNDC1 FNDC10 FNDC7 FOS FOSB FOSL1 FOXD3 FOXD4L5 FOXF2 FOXO1 FOXO3 FOXS1 FPR2 FRK FRRS1L FRY FSCN2 FSIP2 FST FUT7 FXYD3 FZD7 FZD8 FZD9 G6PD GABARAPL1 GABRD GABRQ GAL GALNT15 GALNT17 GALNT3 GALNT5 GAMT GAP43 GATA4 GATA5 GBP1 GBP5 GBP7 GCHFR GDF15 GEM GFAP GFPT2 GGT1 GIPC3 GJA3 GJB2 GJD3 GKAP1 GLI3 GLIS1 GLIS2 GLP2R GLT6D1 GLUL GNRH1 GOLGA7B GOLGA8F GPA33 GPAM GPBAR1 GPD1 GPHA2 GPIHBP1 GPM6A GPM6B GPR12 GPR141 GPR153 GPR17 GPR174 GPR22 GPR37L1 GPR65 GPR68 GPR75 GPR82 GPR83 GPR84 GPR85 GPR88 GPRC5A GPRIN3 GPSM1 GPT GPX3 GPX8 GREB1L GREM1 GRIA1 GRIA2 GRIA4 GRID2 GRM7 GRP GSC GSDMC GSG1L GSN GSTM1 GSTM3 GUCY1A1 GUCY1A2 GUCY1B1 GYG2 GYS2 GZMA GZMB GZMH GZMK GZMM H4C12 HAND2 HAPLN3 HAS1 HBA1 HBA2 HBB HBD HBM HCAR3 HCN1 HCST HDC HELB HEPACAM HEPN1 HES2 HES4 HEY1 HGF HHIP HHIPL2 HIF3A HIVEP3 HLA-DMA HLA-DOA HLA-DOB HLA-DPA1 HLA-DPB1 HLA-DQA2 HLA-DQB2 HLA-DRA HMBOX1 HMCN1 HMGA2 HMGCLL1 HMGN5 HMOX1 HOGA1 HOXD10 HOXD8 HOXD9 HPCAL4 HPD HPGD HPR HR HRCT1 HS3ST1 HS3ST3A1 HS3ST3B1 HS6ST2 HS6ST3 HSD17B13 HSD17B3 HSD17B6 HSD3B7 HSF5 HSH2D HSPA4L HTR1B HTR2C HTR7 HTRA1 HUNK HYAL1 IBSP ICA1L ICAM3 ICAM5 IDO1 IER2 IER5L IFI44L IFI6 IFIT1 IFITM10 IFITM5 IFT122 IGDCC4 IGFBP1 IGFBP2 IGFBP3 IGFBP4 IGFBPL1 IGFL2 IGLL5 IGSF1 IGSF10 IGSF11 IGSF21 IL11 IL12RB2 IL1B IL1R2 IL1RAPL1 IL1RN IL21R IL22RA1 IL2RB IL32 IL33R IL34 IL4I1 IL6 IL7 IL7R ILDR1 INHBA INKA1 INPP4B IP6K3 IPCEF1 IQCJ-SCHIP1 IRAG1 IRF6 IRF7 IRS2 IRX1 IRX3 ISG15 ITGA1 ITGA10 ITGA11 ITGA2 ITGA4 ITGA8 ITGAD ITGAL ITGAX ITGB1BP2 ITGB3 ITGB4 ITGB7 ITGBL1 ITIH1 ITIH3 ITIH4 ITK ITLN1 ITLN2 ITM2A IZUMO4 JADE1 JAG1 JAG2 JAK3 JAKMIP3 JAML JCHAIN JPH1 JPH2 JSRP1 JUNB JUP KALRN KANK4 KBTBD11 KCNA2 KCNA3 KCNA5 KCNA6 KCNAB1 KCND2 KCNE4 KCNG1 KCNH7 KCNH8 KCNIP2 KCNIP3 KCNJ10 KCNJ15 KCNJ3 KCNJ5 KCNJ6 KCNK2 KCNMB1 KCNMB2 KCNN1 KCNN4 KCNQ3 KCNS2 KCNT1 KCTD4 KDELR3 KIAA0040 KIAA0408 KIAA1549L KIF19 KIF1A KIF21A KIF21B KIF26B KIF5A KIF5C KIF6 KLB KLF14 KLF15 KLF16 KLF9 KLHDC7B KLHL14 KLHL30 KLHL31 KLHL35 KLHL38 KLK4 KLKB1 KLRB1 KRT14 KRT16 KRT17 KRT18 KRT34 KRT7 KRT80 KRT81 KRT86 LAG3 LAMA2 LAMA3 LAMA4 LAMB3 LAMC3 LAMP3 LAMP5 LANCL3 LAX1 LBH LCK LCN12 LDB3 LDHC LDHD LEFTY2 LEPR LGALS12 LGI2 LGI4 LHCGR LHX2 LHX6 LHX9 LIF LIFR LILRA1 LILRA2 LILRB1 LIMD2 LINGO1 LIPE LIPG LMO3 LMO7 LOC102723475 LOC107983987 LOXL2 LPAR1 LPL LRATD1 LRATD2 LRFN4 LRFN5 LRP1B LRRC10B LRRC15 LRRC17 LRRC32 LRRC38 LRRC4B LRRC61 LRRC66 LRRC8E LRRIQ1 LRRN1 LRRTM4 LSMEM1 LSP1 LSR LST1 LTB LUM LVRN LY6H LY86 LY9 LYPD1 LYPD3 LYPD6 LYVE1 LZTS1 MAGEL2 MAK MAMDC2 MAOA MAP2K6 MAP3K7CL MAPK13 MAPK4 MAPK8IP2 MAPT MARCKSL1 MARCO MAS1 MASP1 MASP2 MAT1A MATK MATN2 MATN4 MATR3 MBL2 MCCC1 MCOLN3 MDFI MDK MECOM MED12L MEF2C MEIKIN MEIS2 MEPE MEX3B MFAP2 MFAP5 MGAM MGAT4C MGST1 MICAL2 MICB MKX MLXIPL MME MMP1 MMP11 MMP12 MMP13 MMP16 MMP25 MMP7 MMP8 MMP9 MORN3 MOXD1 MPP7 MPZ MRAP MROH2B MS4A1 MS4A3 MS4A4E MSR1 MSTN MT1X MTURN MUCL3 MUSK MUSTN1 MX1 MX2 MXI1 MXRA5 MYCL MYH11 MYH14 MYH6 MYH7 MYH9 MYL9 MYLK MYLK2 MYLK3 MYO10 MYO1D MYO1G MYO7A MYO7B MYOC MYOCD MYOF MYOT MYOZ1 MYOZ2 MYPN MZB1 N4BP3 NAALAD2 NALF1 NANOS1 NAP1L2 NBEAL1 NBL1 NCALD NCAM1 NCMAP NDNF NDRG2 NDRG4 NEB NECAB1 NEGR1 NEK6 NELL2 NETO1 NEURL1B NFASC NFIA NFYB NHS NHSL2 NIBAN3 NID1 NID2 NIPAL4 NKAIN2 NKD1 NKG7 NLGN1 NLRC5 NLRP10 NLRP3 NME1 NME8 NME9 NNAT NODAL NOG NOS1 NOSTRIN NOTCH3 NOVA2 NPAS1 NPHS1 NPNT NPR1 NQO1 NR2F2 NR5A2 NRARP NRCAM NREP NRIP2 NRIP3 NRSN1 NRXN1 NSG1 NT5E NTF3 NTM NTS NUAK2 NUGGC NUP210 NUP62CL NUTM2G NWD1 NWD2 NXPH4 NYAP1 OAS3 OASL OCA2 ODAD2 OGN OLFML2B OLR1 OPCML OR10G4 OR51E1 OR51E2 OR8D4 OSCAR OSGIN1 OSM OSR2 OTC OVGP1 OXTR P2RY10 P2RY14 P3H4 P4HA3 PADI2 PADI4 PAIP2B PAPLN PAWR PAX7 PCDH1 PCDH11X PCDH11Y PCDH12 PCDH18 PCDHA7 PCDHGC5 PCK1 PCP4 PCSK2 PCSK9 PCYT2 PDCD1 PDE3B PDE4D PDE5A PDE6A PDGFRL PDIA5 PDK4 PDLIM3 PDLIM7 PDZK1 PDZRN4 PEBP4 PF4 PGA3 PGA4 PGA5 PGAM2 PGBD5 PGF PHLDA1 PHLDA2 PHYHD1 PHYHIPL PIAS1 PID1 PIM2 PIR PKD1L3 PKHD1L1 PKP2 PLA1A PLA2G2D PLA2G5 PLAAT5 PLAC8 PLAU PLAUR PLCH1 PLCH2 PLCXD3 PLD4 PLEK2 PLEKHG2 PLEKHG4B PLEKHN1 PLEKHS1 PLIN1 PLIN2 PLIN4 PLIN5 PLK1 PLLP PLN PLOD1 PLP1 PLPP4 PLPPR4 PLVAP PMFBP1 PNISR PNLDC1 PNMT PNPLA2 PNPLA3 PNPLA7 POC1B-GALNT4 POF1B POMK PON2 PON3 POU2AF1 POU2F2 POU5F1B POU5F2 POU6F2 PPARG PPARGC1A PPBP PPEF1 PPIL6 PPM1J PPM1K PPP1R12B PPP1R14A PPP1R1A PPP1R1B PPP1R9A PPP4R4 PRCD PRDM1 PRF1 PRG4 PRIMA1 PRKAG3 PRKAR2B PRKCQ PRLR PRMT8 PRND PRODH PROK1 PRR15 PRR29 PRR33 PRRG3 PRRG4 PRSS23 PRSS35 PRSS48 PRSS50 PSD PSORS1C2 PTCH1 PTCHD4 PTGER2 PTGER4 PTP4A3 PTPN7 PTPRB PTPRCAP PTPRD PTPRQ PTPRS PTPRZ1 PTTG2 PTX3 PWWP3B PXDN PXMP2 PYCR1 PYGM PYHIN1 RAB27B RAB38 RAB3B RAB3C RAC2 RAC3 RAI14 RAI2 RALYL RANBP3L RAPGEF3 RAPGEF4 RAPSN RASAL2 RASAL3 RASD2 RASGEF1A RASGRP1 RASL10B RBM11 RBM24 RBM38 RBM44 RBP1 RBP4 RCAN2 REEP6 RELN RERGL RET REXO5 RFLNA RGR RGS13 RGS16 RGS3 RGS4 RGS5 RGS7 RHAG RHOB RHOBTB3 RHOH RHOU RIC3 RIMBP3B RIMBP3C RIMKLA RIMS4 RMI2 RNASE2 RND1 RND2 RNF150 RNF152 RNF157 RNF182 ROBO2 RORC RPA4 RPRML RPS26 RPS6KA2 RPS6KA6 RPTN RRAD RSAD2 RSPO1 RSPO2 RSPO3 RTL3 RUBCNL RUNX1 RUNX2 RXFP1 RXRG RYR3 S1PR4 S1PR5 SACK1D SACK1F SACS SALL4 SAMD10 SAMD11 SAMD3 SAMHD1 SAXO2 SBSN SBSPON SCARA5 SCARF2 SCD SCG2 SCG5 SCGB3A2 SCGN SCHIP1 SCIN SCML4 SCN7A SCNN1A SCO2 SCUBE3 SDC1 SDK1 SDSL SECTM1 SEL1L3 SEMA3A SEMA3G SEMA5A SEMA5B SEMA6B SEMA7A SERPINA1 SERPINA3 SERPINA5 SERPINE1 SERPINE2 SERPINF2 SERPINH1 SERPINI2 SEZ6L2 SFN SFRP5 SGCD SGCG SGPP2 SH2B2 SH2D1A SH2D2A SH3PXD2A SH3RF2 SHANK1 SHC4 SHE SHISA6 SHISA9 SHISAL1 SHMT1 SHOX2 SIGLEC11 SIGLEC15 SIPA1L2 SIT1 SKAP1 SKIDA1 SLA2 SLAMF1 SLAMF6 SLAMF7 SLC12A8 SLC15A2 SLC16A12 SLC16A3 SLC16A9 SLC17A3 SLC19A2 SLC19A3 SLC1A3 SLC20A1 SLC24A3 SLC25A10 SLC25A18 SLC25A27 SLC25A29 SLC27A6 SLC28A3 SLC2A3 SLC2A4 SLC2A5 SLC34A2 SLC35F1 SLC36A2 SLC38A4 SLC38A5 SLC39A8 SLC3A1 SLC44A3 SLC45A3 SLC47A2 SLC48A1 SLC4A1 SLC4A10 SLC51B SLC52A3 SLC6A14 SLC6A17 SLC6A20 SLC6A4 SLC6A9 SLC7A1 SLC7A14 SLC7A4 SLC7A8 SLC8A3 SLCO4A1 SLCO5A1 SLFN12L SLIT3 SLITRK5 SLITRK6 SLN SMIM34 SMKR1 SMOC2 SMTNL2 SNAP25 SNAP91 SNX31 SOCS1 SORBS2 SORCS1 SORCS3 SOWAHA SOX10 SOX17 SOX2 SP140 SPANXN2 SPARC SPARCL1 SPATA18 SPATA6 SPDYA SPHK1 SPIB SPMIP5 SPOCD1 SPOCK2 SPOCK3 SPP1 SPRED3 SPSB1 SPTB SRARP SREBF1 SRPX2 SSTR1 ST3GAL1 ST3GAL5 ST6GAL2 ST6GALNAC1 ST6GALNAC3 STAC STAT4 STBD1 STC2 STEAP1 STEAP2 STEAP3 STK32B STK33 STK38L STMN2 STOX1 STXBP6 STYK1 SUGCT SULF1 SULT1A1 SULT1A2 SULT1C2 SUN2 SYBU SYN1 SYN2 SYN3 SYNDIG1 SYT1 SYT12 SYT13 SYTL1 SYTL2 SYTL4 TACR1 TAFA5 TAGLN TAGLN3 TAS2R4 TASL TBC1D10C TBC1D3C TBX18 TBX2 TBX21 TBX22 TBX5 TBXA2R TC2N TCAP TCEA3 TCEAL2 TCEAL6 TCF15 TCL1A TDO2 TEAD3 TEAD4 TEDDM1 TEKTIP1 TENM3 TENM4 TESC TESPA1 TFF3 TGFA TGFB3 TGFBR3 TGM5 THBS2 THEMIS THNSL2 THRSP THSD7B THY1 TIAM1 TIFAB TIGIT TIMD4 TIMP3 TIMP4 TKTL1 TLCD4 TLDC2 TLL1 TLR10 TLR7 TM4SF18 TM7SF2 TMEM100 TMEM119 TMEM125 TMEM130 TMEM132A TMEM132C TMEM132E TMEM158 TMEM163 TMEM178A TMEM178B TMEM192 TMEM200A TMEM217 TMEM225 TMEM225B TMEM236 TMEM26 TMEM38A TMEM51 TMEM88 TMIGD2 TMOD1 TMT1A TMT1B TNC TNF TNFAIP3 TNFAIP6 TNFRSF10C TNFRSF11B TNFRSF12A TNFRSF18 TNFRSF19 TNFRSF4 TNFRSF8 TNFSF11 TNFSF13B TNFSF14 TNFSF15 TNFSF18 TNFSF4 TNN TNP1 TNR TPM2 TPPP TPRG1 TPSD1 TRAF3IP3 TRARG1 TRAT1 TRDN TREM1 TREML2 TRHDE TRIL TRIM36 TRIM55 TRIM63 TRIML2 TRPC4 TRPC6 TRPM3 TRPV6 TSC22D3 TSPAN11 TSPAN12 TSPAN15 TSPAN2 TSPAN8 TSSK3 TTC24 TTLL6 TTYH1 TUBAL3 TUBB3 TUBB4A TXLNB TXNIP TXNRD1 TYMP TYRP1 UACA UBASH3A UHRF1 ULBP1 UNC13A UNC5A UNC5B UQCRHL USHBP1 USP44 UST UTS2 VASH2 VASP VCAM1 VDR VEGFA VEGFD VEPH1 VIPR1 VIT VMO1 VSIG1 VSIG4 VSNL1 VTN VWA5B2 VXN WASF3 WDR93 WFDC1 WIF1 WNK3 WNT1 WNT4 WNT5A WNT7B WNT9B WSCD1 WSCD2 WT1 WTIP XIRP1 ZAP70 ZBTB16 ZBTB8A ZBTB8B ZC2HC1C ZDHHC11 ZDHHC11B ZFAND5 ZFP69B ZMAT1 ZMAT3 ZMYND15 ZNF469 ZNF534 ZNF648 ZNF683 ZNF703 ZNF804B ZNF831 ZYG11A
